Paper: PMC3654327
Source: Rummagene, which extracts columns of genes from supplementary tables. Genes are given as human symbols even where the study used another organism, and not in the table's order.

Column: PPAR2013-310948.pdf-2-Gene
Genes (16): GPAT4 CD36 SCAP PNPLA2 PLIN2 NR1H3 PLIN3 DGAT1 SREBF1 SCD GAPDH PPARG LPL FABP3 FASN ACACA
